Paper: PMC6025832
Gene lists read by software from the paper's tables and supplementary files (Rummagene). Names were converted to human gene symbols, whatever the organism studied; row order is not kept.

Column: 13046_2018_789_MOESM1_ESM.docx-0-Gene
Caption: isolated using RNAiso Reagent (Takara, Dalian, China) according to the manufacturer’s instructions. RNA sample (**1**)  Table S1. Primer sequences for qRT-PCR. (DOCX 20 kb)
Genes (8): G6PD, PGK1, PHKA1, PKM, PYGL, ACTB, PDP2, HK2

Column: 13046_2018_Article_789.nxml--Target_probe; 13046_2018_789_MOESM9_ESM.docx-0-Candidates
Caption: their mRNA expression in isolated CTCs. Among 64 patients diagnosed with common cancers (Cohort **1**)  The mRNA expressions of glucose metabolic markers in three EMT types of CTCs (Cohort 1a)E-CTCsHK2PDP2G6PDPGK1PHKA1PYGLPDK1PKM2
Genes (8): PHKA1, G6PD, HK2, PGK1, PKM, PDP2, PDK1, PYGL
